Paper: PMC13528912
Source: Rummagene, which extracts columns of genes from supplementary tables. Genes are given as human symbols even where the study used another organism, and not in the table's order.

Column: jci-136-203491-s146.xlsx-Fig_1A-Healthy_Controls
Genes (39): CHI3L1, RTN4R, ASTN2, DISC1, TRAPPC9, NRG1, IL20RB, TMOD1, DTNBP1, KATNAL2, FHIT, PHIP, PTPRM, SETD1A, TEK, VPS13B, CDCA3, ABCA13, SYCP2L, AKT1, TMLHE, MTHFR, EHMT1, FZD3, PDE4B, XKR3, LPP, COMT, MSRA, DBH, CNP, ZDHHC8, TMEM44, PMFBP1, NOTCH4, ZNF804A, DRD4, MACROD2, TPH1

Column: jci-136-203491-s146.xlsx-Fig_1A-Unnamed_1
Genes (35): CNP, DTNBP1, NRG1, TMLHE, TEK, MSRA, DRD4, RTN4R, CDCA3, SETD1A, XKR3, LPP, DBH, EHMT1, MBD5, ZDHHC8, DISC1, MACROD2, TPH1, NOTCH4, IL20RB, TRAPPC9, SYCP2L, COMT, TMEM44, MTHFR, VPS13B, FZD3, ASTN2, PHIP, KATNAL2, TMOD1, PMFBP1, ZNF804A, AKT1

Column: jci-136-203491-s146.xlsx-Fig_1B-Schizophrenia
Genes (29): CNP, SYCP2L, MACROD2, MTHFR, ZNF804A, NRG1, DTNBP1, TPH1, TEK, IL20RB, DISC1, TMEM44, RTN4R, ABCA13, ASTN2, NOTCH4, TRAPPC9, AKT1, TMOD1, KATNAL2, FHIT, CDCA3, DRD4, EHMT1, XKR3, PMFBP1, PTPRM, PDE4B, DBH

Column: jci-136-203491-s146.xlsx-Fig_1F-Selection_Criteria; jci-136-203491-s146.xlsx-Fig_1F-zscore
Genes (32): FBXO33, KCNK7, PLK3, GJB6, DNAJB1, CYTIP, DDIT3, HIF1A, CHRM4, PLAU, IRS2, FOXO3, OSER1, PFKFB3, KLHL15, CLP1, SERTAD3, CXCR4, SESN2, RGS1, AREG, THAP2, PHF13, SLC60A2, CFAP45, NFIL3, ITPRIP, PDE4B, CD83, TMEM119, CA4, ICAM1

Column: jci-136-203491-s146.xlsx-sFig_4C-gene
Genes (22): NOTCH4, PDE4B, ZNF804A, EHMT1, TPH1, NRG1, DISC1, ABCA13, SETD1A, FHIT, MACROD2, DBH, TRAPPC9, RTN4R, ASTN2, CHI3L1, KATNAL2, MTHFR, ZDHHC8, PTPRM, DTNBP1, DRD4
